Paper: PMC8340841
Gene lists read by software from the paper's tables and supplementary files (Rummagene). Names were converted to human gene symbols, whatever the organism studied; row order is not kept.

Column: NPR2-41-230-s001.xlsx-Table_S4-Unnamed_2
Caption: 11 groups. The mice received a powdered MgD AIN‐93 or Ctrl AIN‐93 diet (Table **S1**)  Table S1‐S4  Click here for additional data file
Genes (39): ABCC9, APOBEC1, BST2, CD40, CD86, CD8A, CXADR, CXCL10, CXCL9, EIF2AK2, F2RL1, FAM111A, GBP3, IFI44L, IFIH1, IFIT1, IFIT3, IFITM1, IFITM2, IFITM3, IRF7, ISG15, ISG20, MX1, OAS2, OAS3, PMAIP1, POLR3G, PRF1, RIGI, RSAD2, STAT1, STING1, TICAM1, TLR7, TLR8, TRIM25, UNC93B1, ZC3HAV1

Column: NPR2-41-230-s001.xlsx-Table_S4-Unnamed_8
Caption: 11 groups. The mice received a powdered MgD AIN‐93 or Ctrl AIN‐93 diet (Table **S1**)  Table S1‐S4  Click here for additional data file
Genes (61): ABCC9, ACTA2, APOB, APOBEC1, BCL3, BST2, CCL19, CCL4, CCL5, CCL8, CD40, CD86, CD8A, CDK6, CXADR, CXCL10, CXCL9, DUOX2, EIF2AK2, F2RL1, FAM111A, FGR, GATA3, GBP3, GLI2, HYAL1, HYAL3, IFI44, IFI44L, IFIH1, IFIT1, IFIT3, IFITM1, IFITM2, IFITM3, IRAK3, IRF7, ISG15, ISG20, MEF2C, MST1R, MX1, NPC2, OAS2, OAS3, ODC1, PMAIP1, POLR3G, PRF1, PSMB9, RIGI, RSAD2, STAT1, STING1, TICAM1, TLR7, TLR8, TRIM25, TRIM5, UNC93B1, ZC3HAV1

Column: NPR2-41-230-s001.xlsx-Table_S4-Unnamed_14
Caption: 11 groups. The mice received a powdered MgD AIN‐93 or Ctrl AIN‐93 diet (Table **S1**)  Table S1‐S4  Click here for additional data file
Genes (31): AQP4, B2M, BST2, CALCOCO2, CCL17, CCL19, CCL2, CCL24, CCL5, CCL7, CCL8, CD86, CXCL16, GBP2, GBP5, GCH1, HCK, ICAM1, IFITM1, IFITM2, IFITM3, IRF7, MID1, MRC1, OAS2, OAS3, SLC11A1, SP100, STAT1, TRIM21, VCAM1

Column: NPR2-41-230-s001.xlsx-Table_S4-Unnamed_20
Caption: 11 groups. The mice received a powdered MgD AIN‐93 or Ctrl AIN‐93 diet (Table **S1**)  Table S1‐S4  Click here for additional data file
Genes (94): ACSL1, B2M, BGN, BST2, CARD14, CCL17, CCL19, CCL2, CCL24, CCL5, CCL7, CCL8, CCR1, CCR2, CCR7, CCR9, CD40, CD40LG, CD74, CISH, CXCL1, CXCL10, CXCR3, CXCR6, DUOX2, EBI3, EDAR, EDARADD, FER, GBP2, GHR, GP1BA, HCK, ICAM1, IFI27, IFI35, IFIT1, IFIT3, IFITM1, IFITM2, IFITM3, IL13RA2, IL17RA, IL17RC, IL18R1, IL1B, IL1R2, IL1RAPL2, IL20RA, IL20RB, IL27RA, IL33R, IL3RA, IL5, IL5RA, IL7R, IRAK3, IRF7, ISG15, ISG20, KRT18, KRT8, LEPR, LTBR, MID1, MST1R, MX1, NGFR, OAS2, OAS3, PF4, PLVAP, PODNL1, PRLR, PSMB8, PSMB9, RSAD2, SP100, STAT1, TNFRSF10B, TNFRSF11A, TNFRSF12A, TNFRSF13B, TNFRSF13C, TNFRSF17, TNFRSF18, TNFRSF1A, TNFRSF1B, TNFRSF4, TNFRSF8, TNFRSF9, TNFSF13, TRIM21, VCAM1

Column: NPR2-41-230-s001.xlsx-Table_S4-Unnamed_26
Caption: 11 groups. The mice received a powdered MgD AIN‐93 or Ctrl AIN‐93 diet (Table **S1**)  Table S1‐S4  Click here for additional data file
Genes (104): AOC3, B4GALT1, BDKRB1, BLNK, BMP2, BMP6, C3AR1, CALCA, CCL17, CCL19, CCL2, CCL24, CCL5, CCL7, CCL8, CCR1, CCR2, CCR7, CD163, CD180, CD40, CD40LG, CD6, CDO1, CHST4, CNR2, CRHBP, CXCL1, CXCL10, CXCR3, CXCR6, CYBA, CYBB, CYP26B1, ECM1, ELF3, EPHX2, F11R, F2RL1, FN1, FOLR2, GATA3, GBP5, HAVCR2, HCK, HFE, HMOX1, HYAL1, HYAL3, ICAM1, IGFBP4, IL17F, IL18RAP, IL1B, IL20RB, IL5, IL5RA, ITGAL, ITGB6, LTB4R2, LTBR, NFATC4, NFKB2, NGFR, NMI, NR1H4, NUPR1, PF4, PTGDR, PTGS2, RASGRP1, REL, RIPK2, SAA1, SAA4, SCUBE1, SDC1, SELE, SELP, SEMA7A, SIGLEC1, SLC11A1, SP100, SPHK1, SPP1, STAB1, TFRC, TICAM1, TIRAP, TLR2, TLR5, TLR6, TLR7, TLR8, TLR9, TNFRSF10B, TNFRSF11A, TNFRSF18, TNFRSF1A, TNFRSF1B, TNFRSF4, TNFRSF8, TNFRSF9, VCAM1
